Paper: PMC4449457
Gene lists read by software from the paper's tables and supplementary files (Rummagene). Names were converted to human gene symbols, whatever the organism studied; row order is not kept.

Column: v1.xml-Table_1-Gene
Genes (14): APC, EYA4, TIMP3, DAPK1, NELL1, ESR1, MGMT, CDH1, AKAP12, CDKN2A, CDH13, TAC1, VIM, SST
